Paper: PMC11968959
Source: Rummagene, which extracts columns of genes from supplementary tables. Genes are given as human symbols even where the study used another organism, and not in the table's order.

Column: 41408_2025_1258_MOESM1_ESM.docx-1-GENE_1
Genes (21): BCORL1, CBL, DNMT3A, EZH2, FLT3, IDH1, IDH2, JAK2, NF1, NPM1, NRAS, PTPN11, RUNX1, SETBP1, SRSF2, STAG2, TET2, TP53, U2AF1, WT1, ZRSR2

Column: 41408_2025_1258_MOESM1_ESM.docx-1-GENE_2
Genes (22): ASXL1, BCOR, BCORL1, CBL, DNMT3A, ETV6, EZH2, FLT3, IDH1, IDH2, KIT, KRAS, NPM1, NRAS, RUNX1, SETBP1, SF3B1, SRSF2, STAG2, TET2, U2AF1, WT1

Column: 41408_2025_1258_MOESM1_ESM.docx-2-Gene_mutation_MUT
Genes (14): ASXL1, CEBPA, DNMT3A, FLT3, IDH1, IDH2, KIT, KRAS, NPM1, NRAS, RUNX1, TET2, TP53, WT1
